Gene lists read by software from the paper's tables and supplementary files (Rummagene). Names were converted to human gene symbols, whatever the organism studied; row order is not kept.

Genes (12): MT-CO2, TLR7, IL6, TLR9, GAPDH, TLR3, TLR1, TLR8, TLR6, TLR2, TLR4, TLR5
Column: fphar-13-838873.nxml--Gene
Caption: using the 2-∆∆Ct method. All primer sequences (Sangon Biotech, Shanghai, China) are listed in **Table 1**  Primers for qRT-PCRTLR1Reverse primerTLR2TLR3TLR4TLR5TLR6TLR7TLR8TLR9IL-6IL-1βTNF-αiNOSCOX2GAPDH

Paper: PMC8965720
